Paper: PMC11607041
Source: Rummagene, which extracts columns of genes from supplementary tables. Genes are given as human symbols even where the study used another organism, and not in the table's order.

Column: 223_2024_Article_1282.nxml-Table_2-OI_causative_gene_human
Genes (24): BMP1 CCDC134 COL1A1 COL1A2 CREB3L1 CRTAP FKBP10 IFITM5 KDELR2 KIF5B MBTPS2 MESD P3H1 PLOD2 PPIB SEC24D SERPINF1 SERPINH1 SP7 SPARC TAPT1 TENT5A TMEM38B WNT1
